Paper: PMC11143599 (part 2 of 4)
Gene lists read by software from the paper's tables and supplementary files (Rummagene). Names were converted to human gene symbols, whatever the organism studied; row order is not kept.

Column: 13059_2024_3260_MOESM3_ESM.xlsx-cell_state_5-Gene
Genes (414): PTS, CDC20, ATP5F1E, PEBP1, ARPC2, RSL1D1, ZNF24, TERF2IP, ARL2, PCNA, RABL6, TIMCC, MT1G, MRPL49, SLC38A1, H2AC11, ATP5ME, RSRC2, ZFP36L1, EIF4EBP1, PA2G4, PPP4R3A, HLA-A, NOSIP, MRPL52, MRPS26, RNF114, SET, CDK1, SNRPF, GNA15, SAP18, TMEM109, TRIM22, RRP1B, ARID4A, FAS, LAT2, NUDT15, MDM2, PTMA, RHOBTB3, RPL41, TIGAR, ZMYM5, MRPL3, USE1, MT-ND4L, PM20D2, TOMM7, RBM8A, NUCLEOLIN, TNFSF9, SDCBP, TFDP1, DECR1, PTPRCAP, CCDC174, IMPDH1, UBE2A, TK1, BTG1, RPS15A, MT-ND6, ARPC3, CLEC14A, IKZF1, UBE2L3, UQCRQ, HSPE1, UBL5, ASCC3, RPS27L, RPLP2, TTF1, APOBEC3G, CLIC1, ACTA2, IL4I1, NICOL1, OPTN, HLA-DRA, IER3, ICAM1, SERBP1, TMEM11, HLA-C, PPP2R5C, UPF3B, FASN, POLR2I, PPM1D, FDFT1, BAX, TBCC, ODC1, RPL34, SESN2, SLC7A5, PPIL4, DYNLT1, NDUFAF3, MLF2, AURKA, SAC3D1, ZCCHC7, CWC25, XBP1, MED10, COX5B, XPC, RPL36, RPS27, UQCC3, PPIG, VASP, GADD45A, SRM, EIF5, PSMC5, MYC, TMEM97, H2AC16, TYMS, PHLDA3, RBIS, LCP1, APOBEC3H, PMAIP1, CCDC85B, EIF1, ATP5MK, DKC1, IP6K2, NUCB2, CHD2, UBE2C, NUSAP1, INTS10, AHSA1, IER2, RPS26, MCRIP2, BBC3, EMP3, CCNA2, TAP1, NME4, JUN, HOXA9, VEGFB, RPL31, TSG101, LENG1, NCOR2, LYAR, RPL36A, PPP1R14B, AEN, EIF4H, TUBA4A, ZNF92, CCND3, COX7C, NOP14, SH2D2A, DDX21, KTN1, IFRD2, FUCA1, PRKDC, VWCE, HSPA8, ATP5MF, PIDD1, DCTN3, HLA-B, BTG3, N4BP3, RPL22L1, IKBIP, PRDX4, BLOC1S2, ZNF22, REV3L, C1QBP, MED19, MRPS34, GGNBP2, TPM4, ACTR3, AKAP1, LIMD2, DYNLL1, HSPD1, ZNF93, STK17A, CENPV, PYCR1, ARF4, MIF, SLC39A4, TNFRSF10B, FDXR, NDUFC1, KMT2E, ARPC4, MYL6, SPI1, H1-2, TRIAP1, HMGA1, KCNK12, POLH, CCDC90B, POLR2L, CD83, SESN1, ACTB, ZFR, GPX1, H1-5, TXNDC9, GOLIM4, UBC, RBM22, DUSP1, ISCU, NDUFA1, HNRNPAB, PPP1R15A, BTG2, TIFA, JUND, CCL4, WDR1, PAICS, PSAT1, YWHAH, MICOS13, IL7R, BCAS2, URI1, GCC2, SIGMAR1, PDLIM1, LARP1, HLA-E, RPL38, CREM, NOP16, HNRNPH1, RAB5IF, CCNB2, H2AC6, PLK2, COPS5, KDM6B, POU2F2, INKA2, HDGF, PSMC2, TUBA1A, PTP4A1, NTHL1, EIF5B, HOXA10, IFITM2, BORCS7, IER5, CDKN2C, H3-3B, LARS1, GPM6B, OST4, JUNB, ADISSP, TMEM258, GNL3, MND1, PNRC1, STX5, SLAMF1, ZC3H7A, ARL6IP1, PLK3, CD320, ATF3, UBE2D2, UBE2S, CSRP2, COX6C, CIRSR, PTPN6, MT2A, CHTOP, IARS1, DRAM1, RPS29, H1-10, PRPF38A, NDUFA3, CCNL1, PHPT1, RPL37A, SRA1, RPS21, ANAPC5, MRPL57, GOLGA4, RPL35, ENY2, H1-4, UQCR10, FABP5, EIF1B, ISOC2, CD70, PAN3, B2M, SUPT16H, BCL3, GCSH, ADRM1, GTF2B, ASF1A, DDX18, SNRPE, TTC9C, DDB2, SLU7, SLC38A2, HNRNPDL, CDKN1A, CDKN3, FBXO22, MAPRE1, EI24, ORAI3, MRPL12, CD69, TNFAIP3, SLIRP, BUD31, CDV3, PSMD4, GOSR1, PPM1G, MCL1, PPA1, MACO1, RPL35A, LAPTM5, CENPU, CD40, S100A4, RELB, MT1X, NAA38, APEX1, MYL12A, PKIG, GAMT, UBE2T, TRAF4, TXNIP, HMMR, NOLC1, PTTG1, ARID4B, HSP90AB1, SMC4, RPL37, LGALS1, ATF5, RPS28, CIAO2B, LSM1, RGS16, TMEM50A, RPL39, BNIP1, H1-3, METAP2, MAP1LC3B, R3HCC1, TMA7, NFKBIA, NFKB1, SERTAD1, MT-ND3, CCNG1, AMD1, MAT2A, NTPCR, TNFSF4, CDKN2D, NFKB2, BUB3, H2AC18, LDHA, UHRF1, LSM7, CIRBP, EDF1, TIMM8B, UBXN1, PIM3, MRPS31, DDIT3, ZMAT3, MTDH, TMBIM6, FTH1

Column: 13059_2024_3260_MOESM3_ESM.xlsx-cell_state_6-Gene
Genes (1474): H2AX, CCT6A, EBPL, DIPK1B, ARMCX3, CCDC90B, CLK3, TMEM208, TALDO1, RPL22L1, CYBA, BRD2, NDUFC1, PPP2CA, PAPOLA, ELOC, DCAF15, CDCA3, NME4, MTHFD2, PFDN1, ATG12, ING3, SPI1, CEP290, TERF2IP, ATP6V0E2, GTF2H3, CFAP20, ABRAXAS1, VEGFB, RAB21, NUCLEOLIN, NCAPD3, SP2, UBE2A, IK, PDLIM1, MT-ND6, PHGDH, NDUFAF3, TOB1, PRDX4, RBM42, SESN2, RTF2, OPTN, C9orf85, MCTS1, COMMD1, CD69, SKP1, HSP90AB1, ISOC2, RPL34, SFPQ, MRPL13, GCSH, CCDC174, ZNF622, ANXA2, SDCBP, HNRNPA1, EXOSC1, RPUSD1, NUDT15, NDUFS7, DNAJC19, BCL3, TRAF4, C1D, TSSC4, HMGB1, FADS2, BAX, DDX5, AGPAT2, TRMO, GRK6, ECM1, VASP, NSRP1, MPDU1, DPH3, RIOK1, SIRT6, CD9, FBXO22, B2M, ERCC4, LRRC59, H4C3, RBM18, CLEC11A, ABRAXAS2, FKBP11, LY6E, PRKAB1, PRPF40A, NFU1, HOXA10, CCDC85B, ATP5F1A, ERG, LRRFIP2, C1QBP, CD74, NSUN5, PRKRIP1, IRF2BP2, AKR7A2, SHLD1, SYNE2, EIF4EBP1, HNRNPR, BABAM1, SMC1A, KRT10, NHP2, SNRNP25, MID1IP1, FAM204A, PTGES3, PEX16, HPS4, SAP30BP, FBXW4, AHCY, LRRFIP1, SUSD3, FRG1, ZNHIT3, TOX4, TACC1, PRR11, SRGN, MRPS10, CCDC81, ZCRB1, NUF2, NSF, MIS18BP1, CHURC1, RNF114, MRPL32, TIAL1, MR1, EVI2B, PAICS, RFC2, EHMT2, ODR4, ZFR, EMC7, XRCC6, CHD2, MT2A, HIKESHI, CDKN2AIP, CWC25, RALY, RPL37, ACBD3, HLA-F, GTF2B, SEC61A1, TMBIM6, MAT2A, PTTG1, MAD2L1, MRPS22, ADISSP, TMEM170A, MATR3, ZNF37A, IMP4, RPL26L1, MED19, DHRS7B, VPREB1, CMC2, RPS15A, POLR2J, LCN8, ABT1, TPI1, PITHD1, RPS21, FAM216A, SURF2, LEF1, SNRPA1, ZBTB17, PPP1R2, PSMG4, AUP1, ZNF708, GYPC, GNB2, PSIP1, SNX11, UHRF1, SESN1, GNA15, SDHD, TP53RK, MYL6B, BLOC1S2, ATP5PF, GRK2, BTG1, CYFIP1, MYC, RPS25, GPX1, CDC50A, TRAF2, PANK2, URI1, DGUOK, PARP1, PSMA4, RPS29, PPP2R5C, GART, SIGMAR1, UBE2J2, HLA-B, SLC25A33, UQCRC2, PPP6C, DGKZ, RB1, CALR, IDH1, SLC43A3, APOBEC3G, TSLIG1, MRPL17, SEC22B, DDB2, SLC7A6, TFEB, BNIP1, MARCKSL1, RPL37A, BET1, TWF2, NRN1, ZNF292, TXN, OSTC, ACAA2, ZNF451, BST2, CSRP2, SRP9, MRPL42, PTPRCAP, TMEM222, EP300, SLC39A1, ZNF655, PSMB1, SLC7A6OS, RABL6, HMG20B, SSBP4, MRPS31, VPS25, RPL35A, ZC3H8, PSMD4, HMGXB4, ZNF195, ALDOA, ARID1B, PQBP1, SAR1B, TMED2, GLRX, ZNF706, RER1, FBRSL1, PMF1, DCP1B, TRAM1, EIF2S1, BBIP1, SH2D2A, TENT5A, TAP1, MRFAP1, TMEM167A, ATAD5, MYL6, RSBN1L, IL21R, EDF1, UBR7, SDF4, SWAP70, HMGCL, NFYC, PTK2B, PSMC3IP, AAGAB, MRPS18C, VWCE, PPP1R14A, N4BP3, HTRA3, EIF5, WAS, EVA1B, MAP4K4, UFD1, FADS1, S100A4, SUN2, EIF2B2, SSU72, YBX3, PBK, ORC6, ZNF430, RBFA, TFPT, OCIAD1, MGST3, GTF2A2, SRP19, ICAM1, RP9, HENMT1, IDI1, RTN4R, ZNF593, COIL, LYAR, PCNA, IGFBP2, BAD, CCNL1, MAP1LC3B, DR1, CCNB1IP1, PSMC5, LARS1, MPST, NADSYN1, PDCD5, CNBP, IL4I1, CYB561A3, RASAL3, ACP1, MRPL22, PTP4A2, ATAD2, ERVK3-1, NUDT22, BDH1, TTF2, PPA1, IARS2, ALAS1, SERTAD1, VDAC2, LTAP1, UBE2H, RHOC, ABCF1, CIRBP, RRM1, SAC3D1, CACYBP, NARS1, BIN3, RPS28, SLC25A1, KIF20B, LSM12, TRIT1, PAFAH1B1, TOP1, RPL39, PPIF, ELAVL1, DAD1, CCNB1, COG4, CCL4, OST4, TMEM179B, ZRSR2, CYLD, LUC7L3, RIT1, RNF19B, NPM1, TBCA, APOBEC3C, CHMP5, GPATCH2, XAF1, COPS5, ARID4B, IRAG2, PAIP2, CENPV, IRGQ, THUMPD2, RBM17, KIF22, MDK, BUD31, H1-3, ARL2, RAP1A, NKTR, GMNN, BUB1B, TIMM22, TSR2, EEA1, TAGLN2, EDC3, IARS1, LMO4, EXOSC5, PSMB9, MRPS11, ARPC3, GADD45GIP1, E2F2, TMEM109, H2AC6, TOR1A, RFXANK, RPS24, ARL8A, SAPCD2, LEPROTL1, TXNRD1, CSRP1, PPP1R15A, ZNF22, PRKDC, PRKAR1A, CTBP2, TFDP1, TMEM106C, NFKBIA, TMEM205, FBXL6, JARID2, TP53INP1, CENPF, RELB, SLC1A5, JUND, EDA2R, SUGT1, MRPL10, ARFIP2, GOLIM4, MITD1, ISCU, ACAP1, LDHA, APLP2, PNRC1, GOLGB1, PPM1K, TRAPPC6B, HNRNPAB, HES6, CD47, POLR2C, ATP5MC3, ARID5A, EIF4G2, CYBC1, ANAPC16, IPO5, PPP1R7, RRM2B, MRPS18A, TRIM22, DUSP14, BZW1, MZT2A, CLPTM1L, SNRPC, CCDC66, NDUFA1, ZBTB21, HDGF, RNF181, IGBP1, VAT1L, ZNF92, SEC31A, PER2, SLC25A39, DDIT3, TNFAIP3, MTRF1L, FAM133B, CASP3, EIF4H, SCD, HSCB, DZIP3, TNIP2, MT-CO2, TIPRL, EED, MGME1, APOBEC3H, CPNE2, LCP1, STK17A, HMGCR, R3HCC1, TKT, CCDC18, HLA-C, PUF60, LIMD2, NEU1, STX5, TUBB, SEC63, MED27, REEP3, BCAS4, TNFSF9, CD99, IGLL1, CPSF4, EGFL7, SNRPF, LARP1, BIN1, TIMM21, SF3B2, TMEM242, ODC1, TMEM259, COMMD3, SENP1, C11orf58, ORMDL1, TBL1XR1, EMB, TSPO, TOP2A, MTO1, RSRC2, CD83, SUPT6H, ZNF267, CLTB, KPNA2, GDI2, PITPNA, PSRC1, ANAPC5, MCM3, UQCRQ, CSNK2B, VLDLR, PSMB6, MRPS34, RPAP2, TLE5, ZNF638, ATP6V1B2, LDLR, SEH1L, PSMG1, CCNG1, MT1G, PCNP, MICOS13, ARL14EP, FMNL2, NFYB, LENG1, SAP18, USE1, TXN2, RFC5, IDH2, SARNP, STRAP, KNSTRN, SEPTIN6, CYC1, CHCHD7, DNAJA2, RBM5, COPA, CNOT7, CCDC50, PLK2, PPP2CB, MT-CO1, LLPH, COX19, TAPBP, FASTK, SDHB, MRPL57, ZNF394, HNRNPA2B1, RAE1, MZT2B, HDIP1, RSRC1, DNAJB6, FNTA, DUT, ZNF675, SSBP2, PAXX, RPS27L, MOSPD1, SOD2, ZNF24, CD48, MYB, CST7, RNH1, RAP2B, GPR108, TTF1, WDR1, CHMP3, DLGAP4, SEC62, THG1L, ASH1L, GDF11, EEF1B2, IER5, TERF1, UTP23, SLTM, GOLGA4, SNRNP40, PHF20L1, SLAIN1, MRPL54, RHEB, VIM, MCRIP2, NKG7, SRM, TP53I11, ZBED3, TIFA, SQSTM1, ATP5ME, ARPC4, CCT4, CDCA7L, RHOBTB3, AHSA1, KCNK12, NBPF10, NCAPH, CCNDBP1, JUN, HBEGF, PPP1CB, UBASH3B, TMEM50A, RTN4, TOP2B, PSMD11, GPM6B, DDX3X, HAT1, LAPTM5, SYNGR1, SLC7A5, ARPC2, PTP4A1, JMJD6, GON7, ERP29, TYMS, PSPC1, AARS1, RPS27, COQ10B, ASF1A, SCAMP2, NKAP, SELENOH, NICOL1, FIP1L1, TMSB10, RAB1A, SRP68, GAK, CHMP2A, MT-ND3, ATP6V0E1, TP53I3, BCL2, ATIC, TOPORS, GALNT1, LGALS1, NDUFS8, SOX7, CUTA, C11orf24, ARRB2, NFE2L2, EIF4A1, RAB14, PSMB7, PPP1CC, EPC1, PFDN2, PFN1, DESI2, POLR1G, REL, KMT5B, CEBPZOS, TRAF3, PPP1R14B, UBC, LDHB, MDC1, HNRNPU, NUDCD2, CREM, LMO2, MRPL21, UPF3B, EI24, SLC25A4, RGS19, SENP6, CD96, PLXNB2, PDRG1, PRPF38A, ATP1B3, NFKB1, C18orf21, C8orf82, PHPT1, BTN2A1, PEBP1, C19orf25, PDHA1, APPBP2, POLA2, PAX5, SMG9, TBC1D5, IRF7, MT-ATP6, NSL1, DRAM1, SGO1, PEF1, ANKRA2, RPL35, RBM8A, GPR137, CLK4, TOMM20, MTDH, OTUB1, DUSP1, NOPCHAP1, DLST, DYNLT1, SRA1, CCT7, COX7C, EBP, CNOT9, SNRNP27, RUNX1, SPPL2A, COPZ1, SLC25A6, HSPA5, LGALS3BP, HOXA9, CLNS1A, RASGRP2, REV3L, BCAS2, C14orf119, DNAJB2, RRP7A, GAPDH, MED13, ZNF85, DNAJA1, RAB13, CHST11, NVL, DCTN3, ATP6AP2, SELENOK, COMMD6, MOB4, NUDT16L1, TAF3, FABP5, MRPL20, UBL4A, UBTF, UQCC1, MRPL28, LBR, TSPAN14, SLC39A4, GTSE1, TMED9, TMX2, HMGCS1, G3BP1, DRG2, RTF1, HERC5, MIF, OXLD1, HSPA8, PPCS, MGMT, NEXN, DIAPH1, NAA38, CLMB, RPS23, CLEC14A, TCF3, COQ9, SLU7, EMG1, GGNBP2, GNB1, PSMC3, SLC3A2, PYCARD, CIAPIN1, BTG3, ATF5, AEBP1, PLEKHO1, RRP36, NDUFB5, GLRX5, DRAP1, NOTCH1, RAN, CIAO2B, ATP5F1B, HSPE1, ZNF326, RAD21, GAMT, MCM5, RPL36AL, KIAA0930, KREMEN2, SERBP1, UBB, PTS, SRSF8, PTBP3, MYCBP2, RPL31, BRF2, IRF1, WBP4, SNRPA, IL32, C21orf58, TMEM14A, ARF4, CCDC186, YPEL5, RPS12, ERGIC1, EPRS1, CYB5A, GADD45A, DCTN5, PPP4R3A, HSPD1, ZNF32, EBF1, IKBIP, NFKBIB, KDELR2, PMPCB, DHX29, ASPM, SRPK1, PGP, YRDC, ZBED5, MT-ND1, TGS1, PLA2G4C, XBP1, BTF3, RFLNB, BANF1, RBM22, ZMAT3, RAB5A, LSM1, AEN, KDM6B, CIRSR, TYW5, LYPLA2, MAD2L2, C1orf50, RASSF1, MLF2, ENY2, ZFTRAF1, UBE2V2, RPAIN, PHYH, PIM3, STX18, APTX, NCOR2, FAS, TMEM123, AKIRIN2, MRPL49, FTH1, AKIRIN1, CDK5RAP1, KIFC1, PPM1D, IL7R, HLA-E, POLR2J3, HNRNPDL, ABCE1, SOX4, PHB2, RPLP2, RNASEH2B, METTL26, TFG, CHCHD10, ENSA, VMP1, DPM2, HDDC2, NTHL1, IFITM2, CDC42, TXNDC9, COPE, UFM1, BORCS7, WDR43, ZC3H7A, WASF2, PHF19, PYCR1, PIN1, PA2G4, IFT22, MTA1, CDV3, DNM2, PABPC1, PPIL4, CNOT4, RANBP1, MRPL27, PSMA5, TNFSF4, PSAT1, MAPRE1, IP6K2, POLH, CASP7, PINX1, RACK1, CLIC1, LRPAP1, UQCR10, SMAP2, XRCC2, GCC2, RAB22A, COPS8, WHR1, SAMD1, COX6C, STARD4, TARS3, BBC3, MDM2, COX5B, BTG2, PCYT2, FAIM, ORAI3, MCL1, SYNGR2, STAT3, HLA-A, GALK1, MED10, NIFK, SPTBN1, TIMM9, TRIR, YIPF4, RNF40, SEC13, ARPP19, EIF3I, NOP16, CNPY3, NT5DC2, CYSRT1, ARCN1, FMC1-LUC7L2, FAM53C, CERS5, SCO2, CDCA7, TRIP11, C8orf76, MAD2L1BP, PLIN2, HCCS, GPT2, P4HA1, NEDD8, TOP1MT, ITPA, ZNF273, HMMR, BID, EMP3, RRM2, PMAIP1, KTN1, FUCA1, MT1X, MORF4L2, NELFE, RPS6KA1, GOSR1, EMC6, IKZF1, ATP5PB, PCLAF, UBE2D3, CRTAP, NUP58, ARRDC4, SLC7A1, ZNF253, CARHSP1, NREP, ADRM1, HMGB2, CHD9, NOP14, PSMB4, LUC7L, JUNB, BIRC5, SURF1, ADSL, PSMC4, NOL12, RPL23, DYNC1H1, CCDC43, PET100, TANK, IFT43, ZNF93, GPI, TRIAP1, ZNF385A, UQCRFS1, HSD17B7, CHI3L2, MED4, MT-ND4L, TNFRSF9, RDX, HMGA1, YIPF3, NDUFS3, SLX9, SMS, ZFP36L2, RPS8, NAA10, TNFRSF4, MSN, RFK, CD22, PLAUR, TMSB15A, GOLGA7, LAMP5, SEPTIN9, DUSP10, ANP32E, ANAPC10, SUCLG1, MRPL39, RPL38, NDUFV3, NAP1L1, FARSA, BAG1, WDR73, PPM1G, CGGBP1, TTC3, WHAMM, XPO1, CDCA8, MSMO1, TSG101, IER3, NUMA1, SIPA1, PDCD11, FIS1, RAB5IF, PPIG, MYDGF, CENPU, DNAJB12, ZBTB10, DNTTIP1, MT-CO3, PPP1R8, RNASET2, SMAD5, SMC4, MGAT4B, INTS10, PABPC4, ZMYM5, PLK3, LSM3, ZNF561, CBX3, FERMT3, PAFAH1B3, PSMD3, ZYX, CHTOP, GINS4, SLAMF1, IL10RB, SPN, ETS2, PHAX, OSBPL8, AKAP1, IKZF2, TMEM59, SRSF2, DNAJB11, YJU2, TIGAR, XPC, CENPH, PHYHD1, CDC5L, IFT20, SAR1A, PSMD8, ITSN2, SAFB2, PSMC2, SLC38A1, H3-3B, MYNN, CYTH1, CYRIA, KRR1, MCUB, RPS26, MRPS26, CDKN1A, CYCS, TIMCC, FUNDC1, BCAT1, SDHA, PCBD1, SSBP1, CD40, ACTR3, OGFRL1, DNMT1, TUBA1C, ASCC3, GGH, MRPL58, SLC38A2, ENDOG, NDRG1, ARID4A, NFKB2, TUBA1B, HNRNPA3, TNIP1, APEX1, CLK1, MTMR6, KIF23, MXD3, CCNK, DBF4, H1-10, PSMD7, PIMREG, STX4, MRPS30, UBXN1, RBBP7, MARCHF5, TAOK3, THAP1, H1-2, IFIH1, CCNA2, ATP6V0B, DCPH1, COL27A1, SYT1, ATP5F1E, RPL41, METAP2, BUB1, CCNF, ZWINT, CREB3, VBP1, TUBB4B, RHBDD2, FOXM1, RPS19BP1, GSN, CCT8, PSMD13, MRM3, FCGRT, MDFI, DOK3, SUSD6, TACC3, ECI2, PRKRA, RGS16, PM20D2, TBC1D7, DPYSL2, SMARCA4, ADAM10, PTMA, BDP1, CKLF, ETFRF1, NAA16, DNAJC21, EIF3K, BAZ1A, MAPK1IP1L, SKA2, HDHD5, UBE2C, TNFRSF10B, SMCHD1, INKA2, IL2RG, CDKN2C, ABRACL, CD320, TBC1D14, MED6, FDXR, XPOT, ZC3HC1, ACTB, VAMP2, KIF14, URM1, KLF10, PKIG, TMF1, PHLDA3, NUCB2, SNRPE, MT-ND5, UNC93B1, PCNX2, NUDT3, DPF2, GPATCH4, SBF2, ARFGAP2, SNW1, BCL7A, PDE7A, NECAP2, VDAC1, TXNIP, ASPA, RPL36, TMEM68, NDUFAF8, KRABD5, PIF1, DECR1, MTCH1, MT-ND2, MRPL34, ARMC10, TPGS1, RPL36A, PSMF1, USP15, PHIP, CPNE8, NEMF, PRDX1, POU2F2, CCND3, CCDC28B, TOMM7, RIOK3, GNAQ, SET, DLGAP5, CENPA, UBE2M, SEPHS1, SUPT16H, DKC1, DDRGK1, SPEN, PIDD1, AURKB, ZBED11, SRSF7, EXOSC9, CD81, CD70, DDX52, HNRNPA0, GET3, INSIG1, HNRNPH1, CD82, NINJ1, DDX27, FBRS, STT3B, HJURP, UQCC3, E2F7, ORAI2, RAD51C, DERL2, SPCS2, DCTN6, IMPDH1, MAP2K3, SQLE, NECTIN4, RTRAF, BRI3BP, PGRMC1, SFXN4, DHCR24, ATF3, TIMM17A, MT-ND4, HRAS, EMC9, STMN1, STX12, LYST, PLGRKT, ATG4D, KRCC1, EIF6, SPC25, USP8, NTPCR, ZCCHC10, PBRM1, ACADVL, SMC6, UBE2L3, ZPR1, CASC3, SS18L2, SULF2, FXYD5, CPEB4, TMEM11, FNBP4, MEF2C, ACTA2, SRSF3, COPRS, FASN, ERCC1, UBL5, UGT3A2, CISD3, TIMM50, H2AC20, TMED10, EWSR1, TTC9C, MACO1, APRT, NAE1, TRIP6, ANP32B, LBH, LSM4, NARF, MAZ, KIF20A, DAAM1, ILK, ZFP36L1, NOSIP, METTL5, BTBD6, ZNRD2, PSMA7, HMGN3, TMEM97, SRSF11, YIF1A, PPP2R2A, RSF1, CTSC, EIF1B, TBCC, KPNA1, ANKRD11

Column: 13059_2024_3260_MOESM3_ESM.xlsx-cell_state_7-Gene
Genes (1903): ATP5F1A, CCNL1, PPM1D, ARHGAP45, NUSAP1, MRPS31, PSIP1, RILPL1, MCM3, HNRNPH1, NPM1, GOT1, CXCR4, PCNP, DBF4, TTC3, TXN, GGPS1, CLMB, CNIH4, SDCBP, HSPA8, KNL1, RPS19, MT1G, GPATCH2, EIF6, HSP90AB1, RBPJ, MCAT, PMAIP1, NELFE, TRIP6, ZBED3, ALDOA, PYCARD, BET1, DNAJC1, MRPL32, MITD1, UTP23, SLC39A7, FBXW7, NFU1, VDAC1, RPS21, SH3BGRL, PSMB6, DCXR, SCNM1, PTP4A2, SLU7, UQCC1, PEX39, LBR, TMCO1, MRPS30, MRM3, PAIP2, ZNF24, PPP2R5C, CRTAP, AURKA, RABAC1, FAM91A1, TCF25, SPEN, CXXC5, PAX5, HSP90AA1, MRPS10, MRPS34, IFITM2, CD9, CCDC50, FHL1, MPZL1, CLSPN, NUP62, TSLIG3C, DOK3, DCAF13, HPS4, NDRG1, UPF3B, COPE, GSPT1, CCDC12, CCDC85B, MCEE, OTUB1, ACLY, MRPL14, TWIST1, KPNA3, PTEN, NDUFS4, PSMC5, CCT6A, ZNHIT1, CDCA7, VIM, KLHDC3, CDIP1, ZMYM5, CD48, CKAP5, RASSF1, TBCA, RPS23, TBL1XR1, CPEB4, ORMDL1, NRN1, ACOT7, TSPO, ACAA2, AKIRIN2, CKS2, NREP, PSPC1, RCL1, HDAC2, ECM1, SQLE, ADSL, ATP1B3, SGO2, CSK, FBXO5, ATP6AP1, PRPF40A, HOXA9, DPH3, SKA3, CDK5RAP1, TMEM14B, PPP6C, TMEM219, BOLA3, CDCA8, NDUFS3, MYNN, TIGAR, HSPE1, TMEM123, NOPCHAP1, PFN1, DUSP14, PLIN2, RCC1, PCM1, QTRT1, HNRNPM, ARPC3, TMEM106C, GGH, TTF2, PSMB4, NCOA4, CCNK, RALY, MYC, RHOC, MACROH2A1, TRIM24, PPIB, MDM2, GNAI2, CYGB, DNTTIP1, GMFG, MED27, RER1, CENPM, CALR, PHPT1, CRYBG2, SRSF8, BAK1, EEF2, EMP3, PRXL2A, PRPF38B, IFT43, HAT1, CPNE1, SRSF1, RAB13, FAM13C, SCAND1, POLH, SLC7A6, APPL1, TYMS, ZBTB21, SMCHD1, CDCA2, MT-ATP6, ASF1B, BTG3, TAF13, ANK1, KDELR2, HNRNPD, RFK, PHLDA3, COA6, HSD17B11, CDC40, PIDD1, PFKL, COX5B, GPR108, CCDC28B, DZIP3, LYL1, EPM2AIP1, NDUFA5, SUPT16H, TMF1, BRD2, SNX11, TMED3, VAT1L, C8orf76, UBXN11, RAB5IF, OXA1L, TOP1MT, UFM1, MYCBP2, BRF2, RRM2, BTK, CEP43, HCCS, ORAI3, ACADM, PCYT2, BRMS1L, CDK2AP2, LMO2, CASP3, SPCS2, FDPS, FAS, APLP2, ARHGAP11A, HRAS, SYAP1, HNRNPA0, RASGRP2, MTRF1L, MRPS18C, P4HB, EIF2B2, SNAPC5, TOB1, ARF4, BDP1, CALM3, RIOK3, VMA12, PGP, TAOK3, ANP32E, PIK3AP1, HSPA5, ETS2, PSMB9, TOMM40, RGS16, S100A4, NSL1, PYCR1, IRF7, HLA-E, SYT1, ARF1, MRPL34, ITPA, VKORC1L1, PANK2, GART, TENT5A, PRKAB1, RSRC2, NUDT22, RHOBTB3, FTH1, USP1, PSMC3, MTO1, KPNA2, TNFRSF10B, HLA-C, BCAS2, PEX16, RPL39, CYFIP1, NFKB1, E2F2, COMMD6, HSF1, DDX54, SEC31A, MRPL21, SSU72, LAT2, MORC4, RSL1D1, SEC61A1, CDKN3, PRKDC, PEF1, BTBD6, CEP55, HDDC3, BIN3, CYLD, CUTA, RRP7A, PNN, C9orf85, H1-5, KLHL23, PLIN3, SENP6, CHMP2A, FLT3, SRSF11, SRSF3, PHYHD1, ATRNL1, CYSRT1, PSME2, SPI1, PRPF38A, LY6E, BAG1, CLK1, ARF5, RPL22L1, HMBS, PAXX, CKAP2L, PHYH, EIF1B, EIF5, EAPP, PHF19, CASC3, PPIL4, MARCKSL1, SLC25A33, UFL1, DGKZ, MT-ND3, MACO1, FAIM, MTHFD2, UBA3, ATP5F1D, CAPZB, ZBED11, PCBD1, IPO7, ANXA6, PHGDH, CSRP1, CHTF8, TIMM50, LDLR, SLC25A39, DDOST, FAM89B, POLR2J, RPF1, HSDL2, RPL34, PSRC1, TMEM109, POLR1G, S100A11, CCNDBP1, NHP2, BTG2, NUDCD2, FASN, RIC1, IRF2, UBFD1, WDR73, BST2, NUCB2, DMAC2, HMGCL, SAR1B, EIF3I, BRI3BP, ARFGAP2, GAMT, SH3GLB2, ACTA2, DPM2, RPS6KA1, GTF2A2, EIF4H, ABHD4, DESI2, USP15, TIMM17B, CLEC14A, CREM, AUP1, GGNBP2, RPL26L1, ZNF654, CALM2, STT3B, IMP4, RWDD2B, OXLD1, TAPBP, KRR1, MRPS18A, BOD1L1, CCNI, COX11, UBE2S, ASXL1, ZNF655, ACP1, WDR74, TRA2B, MCRIP2, EMB, FUCA1, PA2G4, PTDSS1, ARMC10, EXOSC1, KRT10, BABAM1, GYPC, ARID3A, YPEL5, FABP5, ANP32A, SMARCC1, UBC, RPS27L, VLDLR, SEH1L, TRMO, RPAP2, MRPL27, DCTN6, HSPH1, CCT7, NARS1, SNX17, SRA1, DRAM1, CFL1, IDH1, PSMB5, RPL23, EEF1B2, URI1, STARD4, TMEM263, CCDC57, CD70, AKR7A2, HMGN3, HSCB, NAP1L1, CLINT1, SLC39A4, UBL4A, RPS27, WDR83OS, RNF40, DLGAP5, EI24, ARPC5, P4HA1, ACTL6A, PFDN1, NSF, MSRB2, ZCRB1, EIF2S2, MT-ND4, BBC3, GALK1, UBASH3B, STMN1, KIF2C, RSRC1, PRKAR1A, CHEK1, LSM4, EP300, TAP1, CBX3, YRDC, XAF1, ZPR1, PGD, MYL6, CD44, ZNF32, YEATS4, ECI2, MCUB, TRIT1, DBI, FBRSL1, CCNB1, ZMAT3, TRIAP1, GTF2I, BANF1, PAPOLA, PRDX1, IRAG2, TMEM243, TSR2, RPSA, RPUSD1, BID, UBL5, CGGBP1, BUD31, CRYZL1, C21orf91, YY1, SYNE2, NUMA1, RPL10, UFC1, ZFP36L2, ACTB, CCT4, PLEKHO1, RTN4R, TMBIM6, TAF10, MAD2L2, IGLL1, MED13, AKAP9, PABPC4, RAP2B, YPEL3, CCT3, PTPN6, PJA2, ATP5PF, SURF2, BAX, LMAN2L, CLNS1A, CNOT7, SARNP, TACC3, SUN2, IARS1, STRAP, PSMD11, CCNF, RNPS1, GAK, MT-CO3, KIF4A, UQCRB, DECR1, ATP6V1F, CHRAC1, PAFAH1B3, MCM5, ENDOV, EBP, RAB21, EDA2R, HIKESHI, BCL2, KHDRBS1, CHEK2, WEE1, POLR2L, NFKB2, HP1BP3, MT-ND4L, NUDT3, C11orf58, FARSA, TLE5, WDR43, SERBP1, DNAL4, EDF1, TCTN1, PITPNC1, LTAP1, TFG, AKAP1, ARPC2, RRP36, PTBP3, HLA-A, CSNK2A2, HIGD1A, MED19, NDUFB9, COMMD3, PTGES3, RPL41, SNRPC, B3GNT2, MRPL20, BDH1, IDH3G, OS9, PPP1R12A, SDHB, SHISA5, PFDN2, INCENP, GTF2B, STAT3, MAP2K3, TOPORS, IL4I1, RNASEH2B, THRAP3, PPP2CB, MED6, ADA, FOXM1, CCNB2, ATP6V0D1, SF3B2, MIS18BP1, DHCR24, DGUOK, MT2A, HDHD5, RPL35A, IGFBP2, GLRX, ZCCHC10, GAPDH, MT-ND1, SLC2A4RG, TMSB15B, UQCR10, RPL37A, TMEM131, ARL14EP, SAFB2, NDUFA1, IK, NKTR, H2AZ1, ATP5PO, GNB1, CKS1B, ZNF195, GSN, ZFHX3, ENSA, RPL37, ACAT2, ZNF326, ING3, AKIRIN1, STX18, MED30, UBXN1, UBE2T, TAGLN2, EBF1, TMEM170A, TIAL1, SCAMP2, INKA2, HBEGF, RAB14, PSMD7, MCL1, KIFC1, ELOVL5, DDB2, RPS28, IDH3B, CENPV, TMEM205, DHRS7B, SUSD3, LIMD2, PRKACA, MT-ND5, DNAJB11, METAP2, ATP6V0E2, TMEM39A, PPP2CA, SYNGR1, MTA1, TERF1, MRPL57, URM1, C1QBP, C11orf24, RBM12B, HMGCR, TUBA1A, TMEM222, ANXA4, BCL7A, MRPS7, SELENOS, NCAPG2, GSS, LSM1, CHD2, PRPSAP1, RACK1, CHTOP, SIRT6, CHCHD3, SEC22B, PM20D2, VPS37B, C8orf33, PLGRKT, RBFA, RACGAP1, UBE2V2, TOMM20, BIN1, NDUFB5, RHEB, CENPU, EPRS1, RNF181, ERP29, DYNC2I2, GABARAPL2, RPL7, MZT2A, HNRNPA1, PPP1R7, TIPRL, DBN1, HERC5, DCAF15, HNRNPR, CDC5L, SMC1A, ZRSR2, RSBN1L, ARID4A, ARMCX3, TBC1D5, ASPA, RBM42, NCOR2, NDUFV3, SMOX, HNRNPA2B1, FRG1, ARL8B, ANP32B, MRPL54, TMX2, ITM2B, MGME1, NTHL1, SUMO2, PPCS, C6orf62, DDR1, IPO5, TMEM167A, SUSD6, NDUFS5, MAD2L1, G2E3, SELENOF, ARL6IP1, KHSRP, FAM204A, MPST, SPTSSA, ZKSCAN1, ENY2, SLC35A4, RBL2, PDLIM1, LAPTM5, ARPC4, HDGF, RTRAF, DPCD, SLTM, C1orf50, NDUFB11, CHURC1, NME4, MRPL11, MAP1LC3B, RTF1, EED, CUX1, CAPZA2, TOP1, C1D, HPRT1, GPSM2, COX6C, NEDD8, PMF1, CD74, PAICS, MYADM, RNF7, EVA1B, AQP3, CACNA2D4, TSLIG1, DNAJC2, DRG2, GNB2, CDC50A, DARS1, NCAPG, TFPT, MT-CO2, C19orf25, GET3, CYB561A3, CD63, MRTO4, TMSB10, CCNA2, LDHB, STX5, YJU2, LARS1, FERMT3, ASH1L, CHCHD10, PLK1, PSMD4, H3-3B, TIMM22, CENPA, CD47, DLST, ARL8A, CDK1, PRC1, SBF1, ETV7, CALCOCO2, HDIP1, PLPBP, HSD17B7, NSUN5, NEXN, SPPL2A, ANXA2R, TPX2, GPATCH4, FCGRT, ZBED5, TOP2A, CDC25B, RAG2, UHRF1, CISD3, MKI67, CEP85L, PLK2, LRPAP1, FMC1-LUC7L2, WASF2, PPA1, CCDC186, DNAJB1, CUEDC2, SFXN4, ZNF561, KIF11, UCP2, VBP1, ZNRF1, ARK2N, ARPP19, TALDO1, MGMT, BUB1B, SCO2, MRPS18B, IP6K2, EMC6, JUND, POU2F2, FBRS, MR1, ZNF385A, COPS5, LBH, CLEC11A, NT5DC2, CCT8, TMEM11, TPGS1, ATP5MC3, SBF2, TNFRSF4, RIT1, HAUS1, GTSE1, PCNX2, KIF14, CIT, H1-10, SELENOK, NMT1, VPREB1, TARS1, UBR7, SSR4, UHMK1, MIF, KPNA1, MRPL28, PPDPF, CYSTM1, HTRA3, CHD4, GOLIM4, COL27A1, POMZP3, SRRT, ARHGDIB, AK3, PTP4A1, ZNF267, SRM, ZFP90, EDC3, CD96, PARP1, TOX4, GAL3ST4, C15orf40, MOSPD1, FAF2, TPM4, MCTS1, RPL27A, GADD45A, PTK2B, EIF3G, MRPL37, UGT3A2, FAM216A, TMEM208, REV3L, RRM2B, DIPK1B, PXMP2, PHIP, DCTN3, SRP68, ZC3H7A, PQBP1, LARP1, GCC2, JMJD6, THAP1, CIAO2B, PPHLN1, VDAC2, GPI, PPIG, CPNE8, ANAPC11, RPL36A, SNRNP27, CHD7, CCDC66, CD79B, AAGAB, MRPL10, RTN3, KIF15, OGFOD1, NDUFAF8, ISCU, SLC25A6, TIMP2, PET100, AHSA1, UBE2L3, TMEM128, DIAPH1, GLRX5, GPX4, FBXO22, RBM18, MEF2C, SLC25A5, LMAN1, HMGN2, TTK, PCMTD1, RPL9, PNRC1, TRAPPC6B, ATXN3, NAE1, TUBA1B, PSMC4, ZC3HC1, NINJ1, SESN2, MANF, NECAP2, E2F7, TNFSF4, CPSF4, DUT, RDX, CSNK1G1, CHD9, EPC1, PSAT1, UBE2M, RUSF1, SLC38A2, PRKRA, PHB2, SMG6, RPS27A, CACYBP, TMEM97, AHCY, COPS8, APOBEC3H, HENMT1, RPS8, RBBP6, RFXANK, MSN, AP3D1, TMEM68, CLK3, UFSP2, CRELD2, MT1F, TXNDC12, ACAP1, TRIM38, ATP6V1B2, IL32, ARFIP2, NT5C, TRIP11, ZNF638, CIAPIN1, LIMS2, CLTB, AEN, ABRACL, NUCLEOLIN, REEP3, TP53INP1, ANAPC16, TOP2B, ARL2, HNRNPDL, LONRF1, SRGN, ZNF37A, DAD1, CSNK2B, EMC7, RPL12, PSMG1, MXRA7, POMP, LGALS3BP, XPO1, CYC1, ZNF708, MID1IP1, SOCS4, MIB2, SPTBN1, TCF3, SYNGR2, TFDP1, RBM8A, SLC39A1, OGA, IFT22, LENG1, UBTF, CDCA3, SUPT6H, NUP37, ZNF22, MAPRE1, RFNG, RBM5, CCDC174, COX6A1, ETFRF1, SLC1A5, USP8, MGST3, NSD2, POLR2C, PCK2, CARHSP1, MORF4L1, ZNF593, ATG4D, SULF2, PCID2, BLK, PSMB7, POLR2J3, COX7A2, ROGDI, BTF3, PRKRIP1, EXOSC9, PKIG, HMG20B, SPC25, CCNG1, PPP1CB, RPS19BP1, IFT20, TTF1, KIF20A, WAS, CD22, HMGB2, TIMM21, NAA38, SQSTM1, OSER1, IDH3A, KAZALD1, MICOS13, VAMP8, PSMD8, USF2, EBPL, SRGAP3, USE1, EMG1, DCPH1, ANAPC5, ETNK1, TRMU, FADS1, RAB1A, RPL29, SURF1, FBXW4, UBR1, ZC3H8, TK1, SRSF2, ACTG1, MED10, THUMPD2, PHF20L1, YIPF3, CCDC34, BLOC1S2, ARRB2, ANKRD37, ARPC1A, FBXL6, NAA10, ATF3, C19orf53, OPTN, MPP1, BTG1, C14orf119, SELENOH, CTBP2, SRPRB, GPM6B, HMGA1, DIS3, RNF114, GSTO1, SSBP1, APTX, DNAJB12, SESN1, PPP1R2, RGS19, MOB4, CORO1A, ERCC4, CDKN2C, ATP5IF1, ERG, MRPL17, FOSL1, RAE1, AURKB, BCAS4, PSMD13, TATDN1, RB1, SNRNP25, UQCRC2, PAFAH1B1, COG4, SRRD, DKC1, RCSD1, OSTC, ZNF451, TECR, RRM1, MIS18A, CROT, TMEM50A, SET, MAZ, DNAJC19, MXD3, GPKOW, SNRPD3, SAP18, ACADVL, MTERF4, TPI1, MTHFD1, NOP14, LUC7L, CDV3, SPRTN, MYSM1, NADSYN1, SAP30BP, PPP1CC, SIPA1, SLC25A4, ITSN2, PPP1R14B, COX8A, GRAMD1A, MYL6B, GALNT1, CYRIA, ZC3H6, SUCLG1, CENPK, UQCRQ, ZNRD2, SNW1, EIF3K, CCT5, DYNLL1, WHR1, CD81, SLC7A1, ERGIC1, FIS1, RPS29, SMAD5, TUBA1C, VAPA, UTP11, RASAL3, MRPL22, SUMO3, PPIH, SMDT1, CD320, SAP30, CIRSR, NDC80, B2M, BORCS7, RAD23B, KIF23, NRM, EEA1, NSD1, ZFTRAF1, BUB1, CDC26, NVL, FXYD5, MPDU1, SNRPF, GRK2, UGP2, ODR4, DDX49, UBE2D3, DAXX, RBX1, EWSR1, KIAA0930, DENND2B, KIDINS220, XPC, SHMT2, PCLAF, NXT1, SNX5, TSSC4, MRPL40, CDCA5, TP53I13, ABRAXAS1, SLC25A1, PPP4R3A, AARS1, TNIP1, DDAH2, DDX50, ABRAXAS2, MRPL49, COX19, TXNDC9, ARCN1, CEBPZOS, PPM1K, LGALS1, CWC25, MRPS28, SAR1A, MORF4L2, LEPROTL1, KMT5B, GOLGA7, DEPDC1, ARID4B, COTL1, EIF4EBP1, TWF2, MRPS22, CENPE, RAD21, IDI1, ATIC, CSRP2, REEP4, DEPDC1B, GTF2IRD2, SRPRA, SNRPB2, MRPL42, PRDX4, MT-ND2, ADIPOR1, ECT2, MIIP, QPRT, C18orf21, ZNF430, VPS25, MLF2, GNL2, CNBP, CNOT4, XRCC6, SEC63, NDUFC1, SNRPA, SNRPE, CAT, CDKN1A, RAP1A, HSPD1, PPM1G, TMPO, HMGCS1, CASP7, NFKBIB, SERTAD1, SCFD1, UQCC3, AGPAT2, RBM22, VWCE, PDS5A, SEC62, VAMP2, PDRG1, CHMP5, PDCD5, DR1, PRR11, SLC7A6OS, ANKRA2, CCND3, PPP2R2A, SYNCRIP, HINT1, UBXN4, IKZF2, C8orf82, CHKA, BRK1, GINS4, YWHAB, VKORC1, RBBP7, LCN8, TMED10, TRAF2, PWWP2A, CYBC1, LRRC59, ISOC2, SRP19, RAD51C, ADISSP, CD40, NECTIN4, MDFI, BBIP1, DCAF7, PCYT1A, TXNIP, NDUFB3, SSR1, SMARCA4, HMMR, RBBP4, EIF3E, TSG101, METTL5, XRCC5, TRIR, IKBIP, NUDT4, ERCC1, TMEM179B, DNM2, ARID5A, FAU, SLC7A5, RNF25, UBE2H, LUC7L3, TMSB4X, MZB1, MRPL13, PDE7A, NSRP1, GPX1, LTO1, TCP1, COPA, HLA-B, CCL4, SUGP1, NFYC, NDUFS6, ARFRP1, CHCHD5, SF3A1, PIF1, NCAPH, ZNF92, COA8, PLK3, NASP, SNX2, UBE2C, NLRC5, TRIM22, NDUFS8, HOXA10, NUF2, APEX1, HJURP, RNASEH2A, SLC38A1, ZNF292, PSMF1, NOP16, JARID2, PLXNB2, HSD17B10, BCAT1, MRPL39, MSMO1, RNPEP, PNISR, SAPCD2, H1-2, PINX1, LMO4, PSMC2, ZBTB17, ABT1, ZFR, MTMR6, MATR3, PBK, ATP6AP2, MYB, PPIE, SACK1D, BSG, CDCA7L, CENPH, ACBD3, MT-CO1, RPS26, MAGED2, DPF2, TMED2, ZC3H12C, ATP5F1B, RPS15A, DPP7, ANKRD12, ZNHIT3, NOAZFP, PDCD11, ITGB1BP1, CALU, MRPL58, PHAX, POLDIP3, GPR137, IARS2, RFLNB, OCIAD1, RANBP1, GDF15, ENDOG, INSIG1, MTDH, CLK4, MND1, SKP1, IL2RG, ATP6V0B, LAMP1, NDUFAF5, DHX29, ASPM, PGF, ERVK3-1, MAPK1IP1L, IMPDH2, NDUFAB1, ANXA2, HCFC1R1, RPS24, LAMTOR2, TTC14, CIRBP, DDIT3, CHCHD7, XPOT, GUK1, SMC6, NR3C1, COQ9, MT-ND6, MAP4K4, HMGN1, ODC1, DPYSL2, BIRC5, CST7, REST, EVI2B, TBC1D14, CNPY2, TOR1A, RPL18, CKAP2, FAM32A, EIF5A, POP7, APPBP2, RAB5A, LYN, UBE2A, GON7, IMPDH1, KRCC1, TMEM59, KCTD20, KTN1, GNAQ, POLR1D, EIF4A1, SCCPDH, NTPCR, TSC22D3, PLA2G4C, PRMT5, SF3B6, ELOC, CERS5, PRODH, TP53I3, IL7R, P2RX1, SMC3, TAF3, CKLF, HSPB1, EGFL7, MDK, UQCRFS1, FNTA, MELK, IGBP1, SDHA, EFNB1, RTN4, DSE, PDXK, PTTG1, UBE2J2, IDH2, SAC3D1, TMED9, FDXR, GXYLT1, CLIC1, IRF2BP2, GNG5, TTYH3, CCDC18, FASTK, MZT2B, YIPF4, SLC3A2, PPIA, SSBP2, VAPB, NEU1, TMEM256, BZW1, MED4, DCP1B, RABL6, MRFAP1, BSDC1, H4C3, SLX9, IFT57, RPLP2, CSTF3, FPGS, BNIP1, CCDC90B, HMGB1, GOSR1, TIMCC, PTMA, LAMP5, TBC1D7, TROAP, CTSC, DCTN5, COPRS, HNRNPH3, TMSB15A, PMPCB, PLAUR, ATG12, SEPTIN9, WHAMM, HES6, NUDT15, SDHD, SAMD1, CYBA, RETSAT, DNAJC21, TAF1D, CPNE2, EXOSC5, COPS6, YIF1A, MYDGF, GDI2, MT1X, SNRNP40, USP14, JUN, SSRP1, SSR3, TXNL4A, HELZ, PER2, YBX3, SLBP, SERP1, RPL36AL, MRPS11, PIN1, ASCC3, COQ5, LCP1, PCNA, RTF2, GPT2, CLPTM1L, CDC20, DUSP1, APOBEC3C, CCDC81, SEC13, FUNDC1, EHMT2, APOBEC3G, NKAP, UBB, PTS, IER5, SCD, PFDN5, SOD2, MGAT4B, DNM1L, COX7C, TLE4, RPL38, ZNF563, KCNK12, RELB, SEPTIN6, GCSH, NOSIP, SLC35A2, LSM12, PPP1R15A, DERL2, TIMM13, TFRC, CHMP3, GOLT1B, ZNF771, COMMD1, SKA2, SMS, SGF29, COPZ1, C12orf75, TNFRSF10D, CCNB1IP1, CDT1, OSBPL8, ZNF85, VEGFB, TMEM259, STX1A, PPAN, ARRDC4, RAN, CRK, RP9, SYPL1, SDF4, NDUFA13, ATP5PB, G3BP1, DYNLT1, PIMREG, USP13, SEPHS1, CBX1, KEL, PFKP, PABPC1, TIMM17A, NKG7, NIFK, MTG2, TMEM242, TUBB4B, TM7SF3, FDFT1, SSB, RSF1, LEF1, NUDT16L1, MTCH1, IQGAP1, KNSTRN, XAB2, SIGMAR1, EBNA1BP2, HDDC2, SUGT1, SAT2, PGRMC1, LSM3, NCAPD2, ADRM1, HNRNPAB, RPS25, TMEM14A, GTF3C6, MRPL12, MRPS26, INTS10, DNAJB2, FAM111A, PITHD1, GOLGB1, ZFAND5, C21orf58, TKT, TXNRD1, COMTD1, CCDC43, DYNC1H1, ATP6V0E1, SAT1, CPEB2, ARPC1B, SHLD1, SDF2L1, PLCD3, LMNB1, STK17A, LYAR, LDHA, NOL12, BUB3, SPN, NOTCH1, NDUFS7, GLTP, TXN2, AKR1A1, IRGQ, CENPF, CYB5R3, UBE2I, SLC22A16, DDX52, RAB5C, GOLGA4, PGK1, H2AX, DRAP1, FADS2, PSMB1, PEBP1, RHBDD2, GDAP1, DDRGK1, GRK6, TUBB, ZNF622, MSH6, TP53I11, GADD45GIP1, HLA-F, TERF2IP, ZBTB10, ACTR10, PPP1R14A, BAD, ANAPC7, NDUFA6, PDHA1, PDIA6, PSMB8, CAPNS1, MGST2, HDAC1, CD99, TRAF4, CNPY3, NCAPD3, SH2D2A, AEBP1
